Source: Rummagene, which extracts columns of genes from supplementary tables. Genes are given as human symbols even where the study used another organism, and not in the table's order.

Genes (8): ATP5PF, F10, F2, F3, F5, F7, F8, F9
Column: antioxidants-14-00065.nxml-Table_2-Extract_Fraction

Paper: PMC11762497
